Paper: PMC12818939
Gene lists read by software from the paper's tables and supplementary files (Rummagene). Names were converted to human gene symbols, whatever the organism studied; row order is not kept.

Column: RA-016-D5RA06131H-s001.pdf-6-Unnamed_1
Genes (9): C2, SUPT20H, C9, C3, C6, C5, C12orf57, C7, C4A

Column: RA-016-D5RA06131H-s001.pdf-7-Atom
Genes (6): C2, C7, C6, C3, C4A, C5
